Paper: PMC3825654
Source: Rummagene, which extracts columns of genes from supplementary tables. Genes are given as human symbols even where the study used another organism, and not in the table's order.

Column: pmed.1001551.s022.xls-table_S10-Unnamed_2
Caption: as the hub of the top-ranked EpiMod (Figure 1C and 1D; Tables S9 and **S10**)  Detailed compositions of the top 19 epigenetic modules. (XLS)  Click here for additional data file
Genes (431): ACE, ACE2, ACTA1, ACTR1B, ADAMTS4, ADAMTS5, ADARB2, ADCYAP1, ADCYAP1R1, ADM, ADORA2B, ADRA1A, ADRA1D, ADSS2, AGRP, AGT, AGTR2, AHCYL1, AJUBA, ALX4, AP4M1, AP4S1, APPL1, ARC, ASIP, ATF6B, ATP6AP2, BCAN, BLMH, BTBD2, BTN1A1, C1QA, C1QB, C1QC, C1R, C1S, C7, CA8, CABIN1, CAMTA2, CASP9, CCAR1, CCDC106, CCIN, CCL1, CCL16, CCL17, CCL22, CCL3, CCL4, CCR4, CCR8, CD200, CD200R1, CDH24, CELSR3, CENPB, CERT1, CHD2, CHRM2, CLIC5, CLIC6, CLU, CMA1, CNMD, CNN1, CNR1, CNR2, COMT, CORO2B, COTL1, CP, CPE, CR1, CRH, CRHBP, CRHR1, CRHR2, CRMP1, CSNK1G2, CXCL1, CXCL2, CXCL3, CXCL5, CXCL6, CXCR2, DAPK1, DCC, DDX27, DHH, DLAT, DLL1, DLX5, DNAJB4, DNALI1, DNMBP, DNMT3L, DRD4, DRD5, DSCAML1, EDN2, EDN3, EDNRB, EGR2, EIF1AX, ELMO1, EML1, ENPEP, ENY2, EPS8, FGD1, FGD4, FGF10, FNDC5, FOXD3, FSD1, FUT4, FZD8, GABARAPL1, GABRA1, GABRA3, GABRA4, GABRA6, GABRB1, GABRB2, GABRB3, GABRG1, GABRG2, GABRG3, GABRQ, GAS1, GAS2, GAST, GATA4, GATA6, GBP2, GCG, GLP1R, GLP2R, GLRX2, GNA15, GNE, GNRH1, GNRHR, GPC3, GRIA1, GRID2, GRM2, GRM4, GRP, GRPR, GTF2A1, GTF2A2, GTF2E2, GTF2F1, GZMA, HACL1, HAND1, HAND2, HCRT, HCRTR1, HCRTR2, HEY2, HEYL, HHEX, HHIP, HMGB2, HNRNPH3, HOXA3, HOXD13, HRG, HSPE1, IAPP, IDO1, IFNL3, IHH, IL10RB, IL12A, IL12B, IL12RB2, IL1A, IL1R1, IL1R2, IL1RAP, IL1RN, IL38, IL4R, INO80B, IPO13, IRAG1, IRAK3, IRAK4, ISOC2, ITPR1, ITPRIP, KEL, KIF22, KIF23, KLF13, KLHL20, LASP1, LEP, LEPR, LITAF, LSM2, LTB4R, LY6H, M6PR, MAGI2, MAGI3, MAS1, MAST1, MAZ, MBTPS1, MBTPS2, MC1R, MC3R, MC4R, MC5R, MCHR1, MCHR2, MCM3AP, MEOX1, MEOX2, MEP1A, MEP1B, MFGE8, MFNG, MINPP1, MME, MMP10, MMP13, MMP25, MMP7, MMP8, MRPS12, MTUS1, MTX1, MTX2, MYBPC3, MYH4, MYL1, MYLK, MYO10, MYO6, MYO7A, MYRIP, NDUFA1, NDUFV2, NFATC4, NKD1, NKD2, NKX2-2, NKX2-5, NPFF, NPFFR2, NPY, NPY1R, NPY2R, NPY5R, NTN1, NUDT5, NVL, OGT, OLIG2, OPRD1, OPRK1, OPRM1, PAM, PARP12, PAX1, PAX3, PCSK1, PCSK1N, PCSK2, PCSK5, PCSK6, PCYT1B, PDE5A, PDHA1, PDHB, PDHX, PDK1, PDK2, PDK4, PDP1, PDZD2, PEG10, PELI2, PGM1, PHOX2A, PHPT1, PIK3C3, PITPNA, PKD2L1, PLEKHF1, PLN, PLXNB3, PLXND1, PMCH, POMC, POU3F1, POU3F3, POU3F4, POU5F1, PPL, PPP1R10, PPP1R16A, PPP1R17, PPP1R8, PPP2R5D, PPP3CA, PPP3CC, PPY, PRG2, PRKG1, PRKG2, PRRX2, PTCH1, PTCH2, PTH1R, PTHLH, PTS, PTX3, PYGM, PYY, RAB21, RAB33A, RAMP2, RBAK, RCAN2, RCAN3, REN, RGL2, RIGI, RNASEL, RND2, RREB1, RSBN1, RSL24D1, RTN3, RTN4, S100A1, S100A13, S100A4, S100P, SAMM50, SCAND1, SCG5, SCT, SCTR, SEMA3E, SEMA4A, SEPTIN1, SEPTIN3, SHH, SIAH1, SIAH2, SIGLEC6, SLC1A2, SLN, SMO, SMPDL3A, SNTB1, SNTB2, SNTG1, SOX10, SOX11, SOX2, SOX8, SP110, SPOCK2, SPOCK3, SPRR1A, SPTBN2, SRPX2, STIL, SYP, TAGLN, TBX2, TBX21, TBX3, TBX5, TFG, TGFA, TIMP2, TK1, TNNC1, TNNI1, TNNI2, TNNI3, TNNT1, TNNT2, TNNT3, TOLLIP, TRH, TRHR, TRIM25, TRIM54, TRIM55, TRIM63, TRIO, TSSK2, TXNRD1, UBE2B, UCN, UCN2, UCN3, UMOD, UNC5A, UNC5B, UNC5C, USH1C, USP14, USP6NL, UTF1, VIL1, VIP, VIPR1, VIPR2, WHRN, XDH, XIRP1, ZC3HAV1, ZDHHC3, ZMYND19, ZNF24, ZNF317, ZNF592, ZNF687, ZSCAN12

Column: pmed.1001551.s021.xls-table_S9-Unnamed_2
Caption: with HAND2 emerging as the hub of the top-ranked EpiMod (Figure 1C and 1D; **Tables S9**)  Ranked list of top 19 epigenetic modules from the epigenome-interactome analysis. (XLS)  Click here for additional data file
Genes (19): ACTA1, ADARB2, ADRA1A, AGT, BCAN, CDH24, CNMD, CRMP1, DCC, GABRB2, HAND2, IL1R1, LEP, MAGI2, NPY, OLIG2, OPRM1, VIPR2, ZSCAN12
